Gene lists read by software from the paper's tables and supplementary files (Rummagene). Names were converted to human gene symbols, whatever the organism studied; row order is not kept.

Genes (6): TRPC6, TRPC3, STIM1, STIM2, TRPC4, TRPC1
Column: cells-13-02136.nxml-Table_6-Unnamed_0

Paper: PMC11674136
